Paper: PMC11012556
Source: Rummagene, which extracts columns of genes from supplementary tables. Genes are given as human symbols even where the study used another organism, and not in the table's order.

Column: jcm-13-02001.nxml-Table_3-Gene
Genes (19): CDH23, COCH, COL4A6, DIAPH1, DMXL2, EYA4, GJB2, GRHL2, KCNQ4, MPZL2, MYH9, MYO15A, MYO7A, NLRP3, POU4F3, PRPS1, SLC26A4, TECTA, WFS1
